Paper: PMC6467893 (part 8 of 9)
Gene lists read by software from the paper's tables and supplementary files (Rummagene). Names were converted to human gene symbols, whatever the organism studied; row order is not kept.

Column: 41467_2019_9762_MOESM15_ESM.xlsx-Fig1d-Unnamed_149
Caption: Patient clinical data (deidentified) were provided in the Supplementary Data **1**  Source Data
Genes (18): ATP13A5, DUSP16, EIF1B, FASTKD2, FBXO2, ICA1, KHDC1L, MAN2A1, MTREX, PARD6G, PHLDA1, PJA2, PKD1L2, PLSCR3, RMDN3, SIRAL1, SLC49A3, ST7L

Column: 41467_2019_9762_MOESM15_ESM.xlsx-Fig1d-Unnamed_150
Caption: Patient clinical data (deidentified) were provided in the Supplementary Data **1**  Source Data
Genes (20): APOLD1, CNDP1, CYCS, DDX46, DNAJC17, FBXO6, FOXD4L3, IFRD1, KRTAP24-1, MAP1B, MLH3, MLXIP, NLGN2, NLRX1, PASK, PRPF38B, RNF166, SSBP2, TMEM175, TRAIP

Column: 41467_2019_9762_MOESM15_ESM.xlsx-Fig1d-Unnamed_151
Caption: Patient clinical data (deidentified) were provided in the Supplementary Data **1**  Source Data
Genes (20): ABLIM2, ANLN, ARIH2, ATG4B, BHMT2, EXOSC6, GSG1, IGFBP1, KCNH5, KRTAP27-1, MCC, MNS1, MSANTD2, PLA2G2D, PRMT6, RPH3A, SLC23A1, SLC35D4, WDR53, ZBTB4

Column: 41467_2019_9762_MOESM15_ESM.xlsx-Fig1d-Unnamed_152
Caption: Patient clinical data (deidentified) were provided in the Supplementary Data **1**  Source Data
Genes (15): ALG9, C16orf46, CDCA3, CRTAP, CXCL16, GNPDA1, IGFBP3, MEF2C, MIOS, NOP10, P2RX2, SATB2, SERPINB12, SLC22A15, TNFAIP8

Column: 41467_2019_9762_MOESM15_ESM.xlsx-Fig1d-Unnamed_153
Caption: Patient clinical data (deidentified) were provided in the Supplementary Data **1**  Source Data
Genes (20): ARL6IP5, CLMP, DNAAF1, FBXO21, GPR132, HSPB7, IGFBPL1, IL6, KRTAP19-8, MAP3K1, MYO5C, NRROS, OBSL1, RHNO1, RNF216, RNPC3, SERPINB11, SRA1, TMEM128, TRAPPC1

Column: 41467_2019_9762_MOESM15_ESM.xlsx-Fig1d-Unnamed_154
Caption: Patient clinical data (deidentified) were provided in the Supplementary Data **1**  Source Data
Genes (19): AHDC1, ALOXE3, CPVL, EDIL3, FAM169A, FOXD4L4, IMPDH1, LRIF1, MFAP3, NHERF4, NPRL2, NRIP2, NSMCE3, POMT2, SEC11C, SETD1B, SF3B1, SPATA2L, ZNF518B

Column: 41467_2019_9762_MOESM15_ESM.xlsx-Fig1d-Unnamed_155
Caption: Patient clinical data (deidentified) were provided in the Supplementary Data **1**  Source Data
Genes (19): ATOSA, BLTP3B, CABLES1, CCDC149, CERT1, COQ6, CTTNBP2NL, CXCR6, DNPEP, GOLGA8F, INHBA, JHY, KRTAP25-1, MGAT1, RBP5, SMPDL3B, SPATA33, SRR, TOMM7

Column: 41467_2019_9762_MOESM15_ESM.xlsx-Fig1d-Unnamed_156
Caption: Patient clinical data (deidentified) were provided in the Supplementary Data **1**  Source Data
Genes (16): ACRBP, ANKLE2, CCDC15, CSPG5, DDX56, DSEL, EMC7, FCF1, INKA2, INSIG1, MOCS2, NXN, PTAR1, RAD50, TMEFF2, ZC3H18

Column: 41467_2019_9762_MOESM15_ESM.xlsx-Fig1d-Unnamed_157
Caption: Patient clinical data (deidentified) were provided in the Supplementary Data **1**  Source Data
Genes (19): ARPP21, CDYL2, CUX2, ERCC6L2, ESCO1, IRF5, KIF20A, MIS12, MSH3, PAK6, RDH11, SH3BP4, SPSB2, TMEM106B, TMEM129, TMEM167B, TMPRSS5, UBIAD1, UQCRQ

Column: 41467_2019_9762_MOESM15_ESM.xlsx-Fig1d-Unnamed_158
Caption: Patient clinical data (deidentified) were provided in the Supplementary Data **1**  Source Data
Genes (19): AFF4, CCR9, CRACR2A, DTWD1, EPDR1, FAM114A1, ITGB8, KCNE4, KRTAP20-4, LHFPL2, METTL16, MSX2, OLFML3, OSBPL1A, PADI1, PUS3, SERPINA10, TMEM170A, WASHC4

Column: 41467_2019_9762_MOESM15_ESM.xlsx-Fig1d-Unnamed_159
Caption: Patient clinical data (deidentified) were provided in the Supplementary Data **1**  Source Data
Genes (19): APBB3, DIMT1, GLRX5, HAUS1, KCND2, KNL1, KRTAP22-2, MED13L, MFRP, MRFAP1, MTRR, NGEF, PHF23, PLA2G2E, RERG, SLC38A8, SPATA31A6, USP19, ZNF853

Column: 41467_2019_9762_MOESM15_ESM.xlsx-Fig1d-Unnamed_160
Caption: Patient clinical data (deidentified) were provided in the Supplementary Data **1**  Source Data
Genes (17): ALPK2, AMIGO1, AVEN, COX16, FKBP14, JAM3, KCNH2, KRTAP21-3, MYO10, NSA2, PLCZ1, SLC27A6, SLC38A3, SLC45A1, TLCD3A, ZDHHC17, ZFP90

Column: 41467_2019_9762_MOESM15_ESM.xlsx-Fig1d-Unnamed_161
Caption: Patient clinical data (deidentified) were provided in the Supplementary Data **1**  Source Data
Genes (19): ATP10A, ATP6V1D, BCO2, CTC1, CYB561D2, ELAPOR1, GMNC, HP1BP3, KEL, LOXHD1, MOB4, NAIP, POLR3G, SIRT4, SLC22A31, SNX24, SPATA31D4, TADA2B, ZDHHC4

Column: 41467_2019_9762_MOESM15_ESM.xlsx-Fig1d-Unnamed_162
Caption: Patient clinical data (deidentified) were provided in the Supplementary Data **1**  Source Data
Genes (18): ABCB9, CAPZA3, CDCA7L, CELA2B, DMGDH, EVL, GJD2, HTRA3, IL34, INO80C, IQGAP2, LAMB1, NDEL1, NDUFA2, PNKD, PTBP2, TMEM115, TMPRSS13

Column: 41467_2019_9762_MOESM15_ESM.xlsx-Fig1d-Unnamed_163
Caption: Patient clinical data (deidentified) were provided in the Supplementary Data **1**  Source Data
Genes (19): C1QTNF7, CLEC6A, GSKIP, ISCU, KIRREL3, LEP, NDUFS4, PITPNM3, RPP14, SEC24A, SLC71A1, SNED1, SPATA31D1, STARD9, TMED6, TMED7, TTC39C, URGCP, ZNF593

Column: 41467_2019_9762_MOESM15_ESM.xlsx-Fig1d-Unnamed_164
Caption: Patient clinical data (deidentified) were provided in the Supplementary Data **1**  Source Data
Genes (17): BRD8, BUD13, C12orf57, CINP, COA1, DIPK1C, EMC6, FAM107A, ISOC1, LFNG, MECR, MRFAP1L1, NDUFS6, RBM15, RIMBP2, SPATS2L, VPS18

Column: 41467_2019_9762_MOESM15_ESM.xlsx-Fig1d-Unnamed_165
Caption: Patient clinical data (deidentified) were provided in the Supplementary Data **1**  Source Data
Genes (18): ASB2, ATP6V0A2, BORCS5, C9orf153, CLNK, DCLRE1B, GIGYF2, LANCL2, LIMK1, MRTO4, NEUROG1, PSMA8, RILP, SAR1B, SQOR, TCERG1, TMEM25, WDR6

Column: 41467_2019_9762_MOESM15_ESM.xlsx-Fig1d-Unnamed_166
Caption: Patient clinical data (deidentified) were provided in the Supplementary Data **1**  Source Data
Genes (18): ARAP2, CORO1C, HNRNPA0, IFT54, IPO11, KLHL7, LRCH4, NPM1, RASSF1, RPUSD4, SIX4, STARD6, TEKT1, TMEM52B, WDR77, YTHDF2, ZFPM1, ZNF106

Column: 41467_2019_9762_MOESM15_ESM.xlsx-Fig1d-Unnamed_167
Caption: Patient clinical data (deidentified) were provided in the Supplementary Data **1**  Source Data
Genes (18): ABCA12, ADAD2, ARK2N, CDKL3, EPS8L3, FYRD1, H4C16, HASPIN, MCM7, MGAT4C, NISCH, NPR3, OCIAD2, PADI3, RFX7, SMN1, STK31, ZFYVE1

Column: 41467_2019_9762_MOESM15_ESM.xlsx-Fig1d-Unnamed_168
Caption: Patient clinical data (deidentified) were provided in the Supplementary Data **1**  Source Data
Genes (17): AFG2B, C1GALT1, CCBE1, CPSF2, DNAJB9, ERP27, ERRFI1, FBXW8, GCNT4, GNPDA2, HIBCH, TOMM5, TREX1, UBASH3B, VTCN1, ZFP1, ZMYND15

Column: 41467_2019_9762_MOESM15_ESM.xlsx-Fig1d-Unnamed_169
Caption: Patient clinical data (deidentified) were provided in the Supplementary Data **1**  Source Data
Genes (17): ADAMTS18, AEBP2, CAMKK1, CBLN2, CHAC1, CPEB2, DENND2D, DIXDC1, HSPB8, KCNK10, KIF3A, MDH2, OXCT1, PRR16, SCN11A, WNT4, YAE1

Column: 41467_2019_9762_MOESM15_ESM.xlsx-Fig1d-Unnamed_170
Caption: Patient clinical data (deidentified) were provided in the Supplementary Data **1**  Source Data
Genes (17): ADAMTS6, ANKMY2, CDCA4, CNPPD1, COMMD10, EVC2, FBXO42, HCAR1, ICE2, MEOX2, PAM, RPAIN, SIKE1, SLC25A52, SLC2A14, TUSC2, ZC3H12C

Column: 41467_2019_9762_MOESM15_ESM.xlsx-Fig1d-Unnamed_171
Caption: Patient clinical data (deidentified) were provided in the Supplementary Data **1**  Source Data
Genes (17): A2ML1, DSG4, GLB1L2, KATNBL1, MEST, NRDE2, PACRGL, PCDH1, POLK, RHOBTB3, RNF186, STK36, TBX20, TMEM107, TRIM45, TWF2, UTP20

Column: 41467_2019_9762_MOESM15_ESM.xlsx-Fig1d-Unnamed_172
Caption: Patient clinical data (deidentified) were provided in the Supplementary Data **1**  Source Data
Genes (15): ATG2B, ELL2, ESAM, GPN2, LDHD, MET, MRPL42, NAA38, OTOP1, PCDHGC3, RAPGEF6, RBAK, SLTM, TRAK1, VANGL1

Column: 41467_2019_9762_MOESM15_ESM.xlsx-Fig1d-Unnamed_173
Caption: Patient clinical data (deidentified) were provided in the Supplementary Data **1**  Source Data
Genes (19): ALKBH8, ANKRD29, ATP8B4, C12orf60, CENPP, DHX30, ERAP1, FBLIM1, FCSK, GPR61, ICOS, IFT81, MKLN1, MYL7, NEURL4, NFXL1, PCSK1, SV2C, UBR7

Column: 41467_2019_9762_MOESM15_ESM.xlsx-Fig1d-Unnamed_174
Caption: Patient clinical data (deidentified) were provided in the Supplementary Data **1**  Source Data
Genes (19): ARHGAP26, C18orf54, CCDC59, CLEC12A, EXD2, FDXACB1, GMPPA, IDNK, MED18, MLKL, NEUROD6, NIPAL1, NUDT1, PDE4D, PHAX, REG4, SACM1L, WDR76, ZNF594

Column: 41467_2019_9762_MOESM15_ESM.xlsx-Fig1d-Unnamed_175
Caption: Patient clinical data (deidentified) were provided in the Supplementary Data **1**  Source Data
Genes (16): C11orf52, COXFA4, FAM216A, FIGNL1, FSTL4, HES7, PDE6A, PELO, POLR3GL, SCAP, SHISA3, SLC40A1, SLC66A1, TMEM62, VRTN, ZNF778

Column: 41467_2019_9762_MOESM15_ESM.xlsx-Fig1d-Unnamed_176
Caption: Patient clinical data (deidentified) were provided in the Supplementary Data **1**  Source Data
Genes (17): ABHD3, ACSF3, CASZ1, CLEC4C, DHX29, HCFC2, MRPS27, MYO1G, NDUFA5, PDGFRB, PROK1, SEMA6D, SMARCAL1, SPATA22, SYNJ2BP, VPS26B, ZNF595

Column: 41467_2019_9762_MOESM15_ESM.xlsx-Fig1d-Unnamed_177
Caption: Patient clinical data (deidentified) were provided in the Supplementary Data **1**  Source Data
Genes (14): ANO7, EXOSC7, FBXO15, GLB1L3, NDUFB2, NPVF, PFDN1, PSRC1, SLC39A9, SPG11, SYCP3, TRNAU1AP, TXNDC17, ZNF384

Column: 41467_2019_9762_MOESM15_ESM.xlsx-Fig1d-Unnamed_178
Caption: Patient clinical data (deidentified) were provided in the Supplementary Data **1**  Source Data
Genes (14): CHST11, CRYBG2, DDX4, ELL3, HERPUD2, JAKMIP1, NOS3, PDZRN3, PGGT1B, PPIP5K2, PRLH, TIRAP, TMEM88, ZBTB7C

Column: 41467_2019_9762_MOESM15_ESM.xlsx-Fig1d-Unnamed_179
Caption: Patient clinical data (deidentified) were provided in the Supplementary Data **1**  Source Data
Genes (17): ACSL6, C1QTNF5, CLASP2, CNOT4, FLVCR2, GALNT9, KLB, PIANP, PIK3R1, POLR2M, SAT2, SGTB, SKA1, STRIP1, THAP4, TMEM51, TNS3

Column: 41467_2019_9762_MOESM15_ESM.xlsx-Fig1d-Unnamed_180
Caption: Patient clinical data (deidentified) were provided in the Supplementary Data **1**  Source Data
Genes (18): ANKMY1, ARL15, CFAP53, FAM53A, GPATCH2L, JADE2, MRPS24, NIPA2, NPY, NUDT7, PANX3, PITX1, RAD54L2, SMYD4, SPATA31C1, WASHC3, XKR8, ZNF697

Column: 41467_2019_9762_MOESM15_ESM.xlsx-Fig1d-Unnamed_181
Caption: Patient clinical data (deidentified) were provided in the Supplementary Data **1**  Source Data
Genes (15): APOA5, ARHGEF10L, CEP83, CNTROB, COXFA4L3, DOK6, FRMD4B, GULP1, MRPL32, NPTX2, PPP4R3A, PPWD1, TAS2R43, TRMT44, ZCCHC10

Column: 41467_2019_9762_MOESM15_ESM.xlsx-Fig1d-Unnamed_182
Caption: Patient clinical data (deidentified) were provided in the Supplementary Data **1**  Source Data
Genes (16): ADGRA3, BTBD7, CDIN1, CLEC18C, GGCT, GIN1, GPN3, HARS2, HENMT1, NRCAM, RNF152, SCLY, STAB1, TAS2R31, TMEM45B, VPS13D

Column: 41467_2019_9762_MOESM15_ESM.xlsx-Fig1d-Unnamed_183
Caption: Patient clinical data (deidentified) were provided in the Supplementary Data **1**  Source Data
Genes (17): AGGF1, C7orf25, CYB5D1, GLTP, GPD1L, MACO1, NOP58, NRF1, NUTM2G, OTP, POU2AF3, POU4F3, SNAI3, SPPL2A, TAS2R46, TDP1, ZBTB49

Column: 41467_2019_9762_MOESM15_ESM.xlsx-Fig1d-Unnamed_184
Caption: Patient clinical data (deidentified) were provided in the Supplementary Data **1**  Source Data
Genes (17): ASB1, CAMK2N1, CIBAR2, COX7B2, INTS15, NBEAL2, OCM2, OLFM3, OVCA2, PIH1D2, PPIC, SSBP2, TAS2R30, WDR41, ZFYVE19, ZNF396, ZNF839

Column: 41467_2019_9762_MOESM15_ESM.xlsx-Fig1d-Unnamed_185
Caption: Patient clinical data (deidentified) were provided in the Supplementary Data **1**  Source Data
Genes (19): ARL6IP4, ASAP3, ATXN1L, BHMT2, CAB39, CGNL1, FOXB2, KCTD1, MAB21L3, NXPE1, OGDH, PPP2CA, SPATA7, SUGCT, TAS2R19, TASOR, TRIM36, USP43, ZNF721

Column: 41467_2019_9762_MOESM15_ESM.xlsx-Fig1d-Unnamed_186
Caption: Patient clinical data (deidentified) were provided in the Supplementary Data **1**  Source Data
Genes (18): DYNAP, FBXL18, FRMD5, H3C14, KLHL18, KRABD2, NXPE2, ORC5, PKD1L3, PNRC2, PPP2R2B, PRKAG3, RIOK2, SLC10A4, TAOK3, TAS2R20, TNFAIP8, YLPM1

Column: 41467_2019_9762_MOESM15_ESM.xlsx-Fig1d-Unnamed_187
Caption: Patient clinical data (deidentified) were provided in the Supplementary Data **1**  Source Data
Genes (17): BOD1L2, CLEC18A, DEPDC1B, DISP2, JAML, KCNK13, LARS2, PCDHGA12, PIGV, POP5, PPIL3, PRKAA1, SERPINE1, SLC43A2, SLC44A3, SMIM14, TAS2R50

Column: 41467_2019_9762_MOESM15_ESM.xlsx-Fig1d-Unnamed_188
Caption: Patient clinical data (deidentified) were provided in the Supplementary Data **1**  Source Data
Genes (16): ANAPC5, ASNSD1, ATXN7L2, BDP1, CCDC177, CHRFAM7A, CTU2, CWF19L2, CYB5D2, EEPD1, LRRTM2, MAPK9, NBPF1, PAX4, RYBP, TAPT1

Column: 41467_2019_9762_MOESM15_ESM.xlsx-Fig1d-Unnamed_189
Caption: Patient clinical data (deidentified) were provided in the Supplementary Data **1**  Source Data
Genes (15): ANAPC7, BACC1, C14orf132, CD163L1, CFAP276, ERBIN, FAM169A, NECAP2, PABPN1L, PCOLCE, POGLUT3, PRLR, SIGLEC15, UGT1A10, VOPP1

Column: 41467_2019_9762_MOESM15_ESM.xlsx-Fig1d-Unnamed_190
Caption: Patient clinical data (deidentified) were provided in the Supplementary Data **1**  Source Data
Genes (15): CCM2, DDX24, FBXL2, FEM1C, LAYN, LCORL, LRRC39, PCDHB5, PDE1C, PROP1, PTGR3, RCC2, TRIAP1, UGT1A8, ZFP3

Column: 41467_2019_9762_MOESM15_ESM.xlsx-Fig1d-Unnamed_191
Caption: Patient clinical data (deidentified) were provided in the Supplementary Data **1**  Source Data
Genes (16): ABHD14A, ADCK1, ARHGAP11B, C5orf15, CLEC9A, GGT6, LIX1L, MTFR1L, NT5DC3, PDGFA, PTGER4, SMIM21, TTC36, UGT1A7, ZMIZ2, ZNF718

Column: 41467_2019_9762_MOESM15_ESM.xlsx-Fig1d-Unnamed_192
Caption: Patient clinical data (deidentified) were provided in the Supplementary Data **1**  Source Data
Genes (14): CDC42SE2, CFAP184, CTNNBIP1, DPH6, KLHL3, PATE1, PDK4, POC1A, RAD1, SPNS2, STARD3NL, TMEM63C, UGT1A6, VPS29

Column: 41467_2019_9762_MOESM15_ESM.xlsx-Fig1d-Unnamed_193
Caption: Patient clinical data (deidentified) were provided in the Supplementary Data **1**  Source Data
Genes (16): BOD1L1, C11orf65, CCDC32, CLMB, CNOT10, DRAM2, HMSD, NLN, PURA, RHOJ, RSRP1, SLC26A4, TPCN1, UGT1A5, USP42, WDR81

Column: 41467_2019_9762_MOESM15_ESM.xlsx-Fig1d-Unnamed_194
Caption: Patient clinical data (deidentified) were provided in the Supplementary Data **1**  Source Data
Genes (17): ADAMTS15, AGTRAP, CIMAP3, CLEC4D, CTRB2, DCAF4L1, DNAH2, GALNT16, KNSTRN, MINDY4, PEX1, RAD17, SPATA31A1, SSH1, TMEM158, UGT1A9, ZNF608

Column: 41467_2019_9762_MOESM15_ESM.xlsx-Fig1d-Unnamed_195
Caption: Patient clinical data (deidentified) were provided in the Supplementary Data **1**  Source Data
Genes (15): BMF, C1orf162, CDK14, CLEC18B, MPZL3, NDUFAF3, PITHD1, PLEKHH1, RARS1, RHOF, RTN4RL1, SEMA6A, SPATA31A7, TNRC18, UGT1A4

Column: 41467_2019_9762_MOESM15_ESM.xlsx-Fig1d-Unnamed_196
Caption: Patient clinical data (deidentified) were provided in the Supplementary Data **1**  Source Data
Genes (14): ACSM4, ARRDC3, CFAP52, CPLX4, HYCC1, MAN1C1, MYRIP, PGAM2, RASA1, SHF, SYT6, TRMT5, UGT1A1, VSIG10

Column: 41467_2019_9762_MOESM15_ESM.xlsx-Fig1d-Unnamed_197
Caption: Patient clinical data (deidentified) were provided in the Supplementary Data **1**  Source Data
Genes (17): ABCB1, CCDC178, CCDC42, DOK7, DUOXA1, HYLS1, NIPAL3, PKD2L2, PLEKHA8, PTPN23, RASGRF2, TAS2R42, TESC, TLCD4, UGT1A3, UNC79, ZSWIM6

Column: 41467_2019_9762_MOESM15_ESM.xlsx-Fig1d-Unnamed_198
Caption: Patient clinical data (deidentified) were provided in the Supplementary Data **1**  Source Data
Genes (15): ABCB4, ANKRA2, ATP9B, BEGAIN, CHMP2B, DPPA3, FEV, NBPF4, PARPBP, PIK3R6, RPL37, SELENON, TMEM218, UQCRQ, ZNG1F

Column: 41467_2019_9762_MOESM15_ESM.xlsx-Fig1d-Unnamed_199
Caption: Patient clinical data (deidentified) were provided in the Supplementary Data **1**  Source Data
Genes (16): AFF4, DISP3, DNAH1, HJV, LDHAL6B, MCCC2, MFSD6, NANOGNB, ODF4, PHKG1, PPP4R4, RNF212, RPS14, SLC37A2, SLC6A15, SPATA31C2

Column: 41467_2019_9762_MOESM15_ESM.xlsx-Fig1d-Unnamed_200
Caption: Patient clinical data (deidentified) were provided in the Supplementary Data **1**  Source Data
Genes (15): ANKRD35, CHST14, EPB41L4A, HIGD1A, INO80D, KCTD11, KIF17, OR8B12, PIK3CG, RIC8B, RPS23, SLC27A6, SPATA31A1, YIPF7, ZNF410

Column: 41467_2019_9762_MOESM15_ESM.xlsx-Fig1d-Unnamed_201
Caption: Patient clinical data (deidentified) were provided in the Supplementary Data **1**  Source Data
Genes (16): APPL2, CENPK, CLEC2A, FRYL, GOLM2, GRHL3, LRIG1, MFSD6L, NGB, OR8G5, PID1, PIP, SCIN, SDHA, SLC30A7, SNX24

Column: 41467_2019_9762_MOESM15_ESM.xlsx-Fig1d-Unnamed_202
Caption: Patient clinical data (deidentified) were provided in the Supplementary Data **1**  Source Data
Genes (13): ATG16L1, CCDC126, CLEC12B, ERAP2, IL22RA1, OR10G8, PCDHB1, RBM25, SBNO1, SELENOP, SUSD5, TRPV3, TUBGCP5

Column: 41467_2019_9762_MOESM15_ESM.xlsx-Fig1d-Unnamed_203
Caption: Patient clinical data (deidentified) were provided in the Supplementary Data **1**  Source Data
Genes (15): ANKZF1, ARHGEF28, DENND2C, DMGDH, DRAM1, ERC2, FOXD4L6, H2AZ2, HSBP1L1, MIIP, OR10G9, SGCD, SLC16A11, TGM7, VIPAS39

Column: 41467_2019_9762_MOESM15_ESM.xlsx-Fig1d-Unnamed_204
Caption: Patient clinical data (deidentified) were provided in the Supplementary Data **1**  Source Data
Genes (14): APPL1, CATSPER2, CELA2A, FBXL17, FBXO39, FOXD4L5, GLCCI1, OR10S1, PLPPR5, SKP1, SMOC1, SVOP, TMED7, USP40

Column: 41467_2019_9762_MOESM15_ESM.xlsx-Fig1d-Unnamed_205
Caption: Patient clinical data (deidentified) were provided in the Supplementary Data **1**  Source Data
Genes (16): ARK2C, DHRS7C, FNDC7, GNL3, GPATCH3, HJURP, ISOC1, LEO1, MALSU1, MOAP1, OR6T1, SKP2, STAB2, YTHDC2, ZBED11, ZNF705A

Column: 41467_2019_9762_MOESM15_ESM.xlsx-Fig1d-Unnamed_206
Caption: Patient clinical data (deidentified) were provided in the Supplementary Data **1**  Source Data
Genes (13): C18orf32, C7orf57, FOXP1, NIPA1, OR4D5, PLA2G2F, SAR1B, SASS6, SLC16A13, SLC1A3, SLC30A5, STRADB, VEZT

Column: 41467_2019_9762_MOESM15_ESM.xlsx-Fig1d-Unnamed_207
Caption: Patient clinical data (deidentified) were provided in the Supplementary Data **1**  Source Data
Genes (16): CENPH, CEP85, HES6, IRF2BPL, MPLKIP, MZB1, PLA2G4E, PMS2, PPIAL4A, RBMS3, SLC6A3, SPATA31A3, SPEM2, SYCE1L, TBCEL, ZAR1

Column: 41467_2019_9762_MOESM15_ESM.xlsx-Fig1d-Unnamed_208
Caption: Patient clinical data (deidentified) were provided in the Supplementary Data **1**  Source Data
Genes (17): ASIC4, ASPNAT, GPBP1, NMNAT1, PAIP2, PALS1, PODXL, SLC6A7, SMCO3, SPATA31A5, SPCS1, SPMIP4, SPNS3, TLCD5, TRIM69, UBL4B, ZCCHC8

Column: 41467_2019_9762_MOESM15_ESM.xlsx-Fig1d-Unnamed_209
Caption: Patient clinical data (deidentified) were provided in the Supplementary Data **1**  Source Data
Genes (13): ABCA13, C18orf63, CDKL3, DOCK10, GRAMD2B, INF2, PINK1, POLD2, SCYL2, SETD2, SLC9A3, SPATA19, TMEM256

Column: 41467_2019_9762_MOESM15_ESM.xlsx-Fig1d-Unnamed_210
Caption: Patient clinical data (deidentified) were provided in the Supplementary Data **1**  Source Data
Genes (16): AGR3, ALG14, BCL11B, BCL6B, CNTNAP3B, HEPACAM, MREG, MSANTD1, PARP8, PCDH12, POLR2J, POLR3B, PRAMEF1, PRSS50, SLC12A2, TERB2

Column: 41467_2019_9762_MOESM15_ESM.xlsx-Fig1d-Unnamed_211
Caption: Patient clinical data (deidentified) were provided in the Supplementary Data **1**  Source Data
Genes (12): ANKRD55, CDC14C, CHFR, GCNT4, NBPF11, OAF, OTUB2, PON1, PRAMEF2, RBM15B, SLC34A1, WDR12

Column: 41467_2019_9762_MOESM15_ESM.xlsx-Fig1d-Unnamed_212
Caption: Patient clinical data (deidentified) were provided in the Supplementary Data **1**  Source Data
Genes (16): ANKK1, C16orf95, C2CD4A, FAM13B, FGD6, GMPPB, MCTP1, NUDT17, PECR, PHACTR4, PKD1L1, POLN, PON2, SLC22A4, VMO1, ZFYVE21

Column: 41467_2019_9762_MOESM15_ESM.xlsx-Fig1d-Unnamed_213
Caption: Patient clinical data (deidentified) were provided in the Supplementary Data **1**  Source Data
Genes (13): ARHGEF3, AUNIP, BMPER, DNAH7, FAM53C, FAM81A, PON3, PRB2, PTCD2, RNF214, SLC22A5, SPAG17, WSB2

Column: 41467_2019_9762_MOESM15_ESM.xlsx-Fig1d-Unnamed_214
Caption: Patient clinical data (deidentified) were provided in the Supplementary Data **1**  Source Data
Genes (11): EFHD2, ELOVL7, GCOM1, HIPK1, KCTD8, NDUFA12, POR, REEP2, SLIT3, VILL, WDR25

Column: 41467_2019_9762_MOESM15_ESM.xlsx-Fig1d-Unnamed_215
Caption: Patient clinical data (deidentified) were provided in the Supplementary Data **1**  Source Data
Genes (13): ABHD5, BCL9L, CPLANE2, DIABLO, MFF, PPIA, PRR16, SLC13A5, SMIM20, SMN1, SYNE3, TRAPPC13, VWDE

Column: 41467_2019_9762_MOESM15_ESM.xlsx-Fig1d-Unnamed_216
Caption: Patient clinical data (deidentified) were provided in the Supplementary Data **1**  Source Data
Genes (15): ACKR3, AKNAD1, ANKS1B, BEND4, COMMD10, DYNC1LI1, FOXR1, MUL1, NUDT12, PPP1R3A, PRPS1L1, SMN2, TMEM102, ZC2HC1C, ZSCAN30

Column: 41467_2019_9762_MOESM15_ESM.xlsx-Fig1d-Unnamed_217
Caption: Patient clinical data (deidentified) were provided in the Supplementary Data **1**  Source Data
Genes (14): ATG10, C3orf18, CHPT1, DRC12, GRXCR1, LIN28A, MAGI3, POLK, POLR1F, PRKAR1B, RIOX1, RNPEPL1, SNCB, TRARG1

Column: 41467_2019_9762_MOESM15_ESM.xlsx-Fig1d-Unnamed_218
Caption: Patient clinical data (deidentified) were provided in the Supplementary Data **1**  Source Data
Genes (13): AGMAT, CLMN, LARS1, OR8D1, PRKAR2B, SLC39A10, SNX2, SP8, SPATA9, SS18L2, TAFA3, TMCC3, TMCO5A

Column: 41467_2019_9762_MOESM15_ESM.xlsx-Fig1d-Unnamed_219
Caption: Patient clinical data (deidentified) were provided in the Supplementary Data **1**  Source Data
Genes (15): CATSPERB, CXXC5, CYP20A1, FAM110D, NBPF15, OR8D2, PITPNM2, PRSS1, SHISA5, SLC15A5, SPARC, TMEM95, TSSK1B, USP17L2, ZSCAN29

Column: 41467_2019_9762_MOESM15_ESM.xlsx-Fig1d-Unnamed_220
Caption: Patient clinical data (deidentified) were provided in the Supplementary Data **1**  Source Data
Genes (14): ARB2A, DHDDS, EEIG2, EP400, HECW2, JAZF1, OR8B4, PRSS2, RAPGEF6, SMTNL2, SPINK1, TTBK2, ZC3H14, ZDHHC3

Column: 41467_2019_9762_MOESM15_ESM.xlsx-Fig1d-Unnamed_221
Caption: Patient clinical data (deidentified) were provided in the Supplementary Data **1**  Source Data
Genes (13): ADGRV1, CDAN1, DHX37, ERAP1, GPR157, KLRF2, MMD2, NICOL1, RELN, RIN3, SPOCK1, SYPL2, ZMYND10

Column: 41467_2019_9762_MOESM15_ESM.xlsx-Fig1d-Unnamed_222
Caption: Patient clinical data (deidentified) were provided in the Supplementary Data **1**  Source Data
Genes (14): CYB561D1, DAGLB, DGLUCY, DTHD1, FBRSL1, KDM3B, PSMA2, RFLNB, SPSB1, SRD5A1, STRC, TEX264, UTP15, WDFY1

Column: 41467_2019_9762_MOESM15_ESM.xlsx-Fig1d-Unnamed_223
Caption: Patient clinical data (deidentified) were provided in the Supplementary Data **1**  Source Data
Genes (13): ANKRD34A, BBOF1, CCZ1B, DDX55, DNAAF4, NYAP2, PHAX, PSMC2, SPEM1, SRP19, TMA7, ZCCHC9, ZNF436

Column: 41467_2019_9762_MOESM15_ESM.xlsx-Fig1d-Unnamed_224
Caption: Patient clinical data (deidentified) were provided in the Supplementary Data **1**  Source Data
Genes (13): ALS2, CENATAC, GLTPD2, H2AC21, NTN4, PSPH, RBM27, SLF1, STK10, TAS1R2, THSD7A, TMEM121, ZNF589

Column: 41467_2019_9762_MOESM15_ESM.xlsx-Fig1d-Unnamed_225
Caption: Patient clinical data (deidentified) were provided in the Supplementary Data **1**  Source Data
Genes (14): ACTL8, HEMK1, INCA1, KLRC4-KLRK1, OTUD7A, PPM1J, SGPP1, TAF7, TAS2R38, TMEM225, TRPV4, VSTM2A, ZBED3, ZDBF2

Column: 41467_2019_9762_MOESM15_ESM.xlsx-Fig1d-Unnamed_226
Caption: Patient clinical data (deidentified) were provided in the Supplementary Data **1**  Source Data
Genes (14): AMN, GFM2, H3C15, IP6K2, LHX5, OR8D4, PTN, SCIMP, SGTB, SH3BGRL3, SPRED1, TAF9, TMED4, USP37

Column: 41467_2019_9762_MOESM15_ESM.xlsx-Fig1d-Unnamed_227
Caption: Patient clinical data (deidentified) were provided in the Supplementary Data **1**  Source Data
Genes (12): C17orf100, CTDSP1, DEFB131A, MEGF10, PGBD4, POU2AF2, PTPN12, SESN2, SFMBT1, SLIRP, SUDS3, TARS1

Column: 41467_2019_9762_MOESM15_ESM.xlsx-Fig1d-Unnamed_228
Caption: Patient clinical data (deidentified) were provided in the Supplementary Data **1**  Source Data
Genes (12): ACTR6, CLRN2, DNAL1, MAPDA, MPP4, MTURN, NCKIPSD, PTPRN2, SPDYE4, SPZ1, TBCA, TMEM222

Column: 41467_2019_9762_MOESM15_ESM.xlsx-Fig1d-Unnamed_229
Caption: Patient clinical data (deidentified) were provided in the Supplementary Data **1**  Source Data
Genes (14): C12orf43, CCDC18, EXD1, NIF3L1, PHF7, PLET1, PRR15, PTPRZ1, RPS6KL1, TCF7, TMEM220, TSLP, USP48, ZCCHC10

Column: 41467_2019_9762_MOESM15_ESM.xlsx-Fig1d-Unnamed_230
Caption: Patient clinical data (deidentified) were provided in the Supplementary Data **1**  Source Data
Genes (13): BSX, FERD3L, FSIP1, GIN1, MACIR, MYBPHL, NBPF3, PURB, SYT16, TLR9, VPS33A, ZNF354A, ZNF732

Column: 41467_2019_9762_MOESM15_ESM.xlsx-Fig1d-Unnamed_231
Caption: Patient clinical data (deidentified) were provided in the Supplementary Data **1**  Source Data
Genes (12): GAL3ST2, IFI27L2, LYRM7, LZTFL1, OR6X1, RAC1, RHOV, RSRC2, SLC25A35, TCOF1, WDR55, ZDHHC18

Column: 41467_2019_9762_MOESM15_ESM.xlsx-Fig1d-Unnamed_232
Caption: Patient clinical data (deidentified) were provided in the Supplementary Data **1**  Source Data
Genes (13): AACS, ANKHD1, FAM227B, LIAT1, OR6M1, P4HTM, RALA, SETD3, SLC25A33, SLC25A46, SLC29A4, TERT, TMBIM1

Column: 41467_2019_9762_MOESM15_ESM.xlsx-Fig1d-Unnamed_233
Caption: Patient clinical data (deidentified) were provided in the Supplementary Data **1**  Source Data
Genes (14): AGGF1, COA8, DDI2, DIPK1A, MED11, NR2F1, NUP37, OR10G4, OSGEPL1, RARRES2, RSPH10B, SLC6A20, UBR1, XTBD1

Column: 41467_2019_9762_MOESM15_ESM.xlsx-Fig1d-Unnamed_234
Caption: Patient clinical data (deidentified) were provided in the Supplementary Data **1**  Source Data
Genes (14): DDX54, HHIPL1, IL17RD, ITPRID1, LZIC, NDUFAF2, OR10G7, PATL2, RAB17, RFC2, SLC6A17, TGFBI, TNFSF12-TNFSF13, WDR41

Column: 41467_2019_9762_MOESM15_ESM.xlsx-Fig1d-Unnamed_235
Caption: Patient clinical data (deidentified) were provided in the Supplementary Data **1**  Source Data
Genes (14): ELP6, GON7, KGD4, LPCAT4, NOC4L, OR8B3, RHEB, RNASEK, RNF25, THBS4, TMCO6, TRIM63, USP17L5, ZNRF2

Column: 41467_2019_9762_MOESM15_ESM.xlsx-Fig1d-Unnamed_236
Caption: Patient clinical data (deidentified) were provided in the Supplementary Data **1**  Source Data
Genes (10): COPS7B, GNPTAB, OR8A1, PLA2G4F, RP9, SLC35G6, SNRK, STON2, TRIM36, TRIO

Column: 41467_2019_9762_MOESM15_ESM.xlsx-Fig1d-Unnamed_237
Caption: Patient clinical data (deidentified) were provided in the Supplementary Data **1**  Source Data
Genes (13): B3GNT4, C11orf87, CIPC, LRRC57, NABP1, PRDM6, QRICH1, RIOK2, RNF222, RPA3, SYTL1, TMEM196, TTC1

Column: 41467_2019_9762_MOESM15_ESM.xlsx-Fig1d-Unnamed_238
Caption: Patient clinical data (deidentified) were provided in the Supplementary Data **1**  Source Data
Genes (13): BDP1, CCL24, FRRS1, FTMT, IGSF21, LYSMD2, PAPLN, PIRT, PXK, RAPH1, STEAP1B, TCTN1, UBE2B

Column: 41467_2019_9762_MOESM15_ESM.xlsx-Fig1d-Unnamed_239
Caption: Patient clinical data (deidentified) were provided in the Supplementary Data **1**  Source Data
Genes (11): ACSS3, CDK15, CMTM6, ERBIN, FAM181A, FNIP1, HOATZ, NBPF9, NUTM1, SFRP4, UBE2D2

Column: 41467_2019_9762_MOESM15_ESM.xlsx-Fig1d-Unnamed_240
Caption: Patient clinical data (deidentified) were provided in the Supplementary Data **1**  Source Data
Genes (13): BTBD6, KIAA2013, OGFOD2, PATE2, PCDHGC5, RELL1, SHH, SLC25A38, SNX18, SUN3, TMEM237, VDAC1, WDR72

Column: 41467_2019_9762_MOESM15_ESM.xlsx-Fig1d-Unnamed_241
Caption: Patient clinical data (deidentified) were provided in the Supplementary Data **1**  Source Data
Genes (12): EFCAB11, NBEAL1, OR1D4, PATE4, PCDHGC4, POM121L12, PSAPL1, SLC4A2, STPG1, ULK4, VPS37B, WNT8A

Column: 41467_2019_9762_MOESM15_ESM.xlsx-Fig1d-Unnamed_242
Caption: Patient clinical data (deidentified) were provided in the Supplementary Data **1**  Source Data
Genes (9): BBS10, BCL2L15, CHURC1, OXSM, PCDHGB7, SLC13A1, SLC24A5, UBXN11, XRCC4

Column: 41467_2019_9762_MOESM15_ESM.xlsx-Fig1d-Unnamed_243
Caption: Patient clinical data (deidentified) were provided in the Supplementary Data **1**  Source Data
Genes (12): CFAP107, FCHO2, FEZF2, H2BC18, MIDEAS, MRPL44, PCDHGB6, PRTG, SMARCD3, SNX19, SPRING1, ZBTB35

Column: 41467_2019_9762_MOESM15_ESM.xlsx-Fig1d-Unnamed_244
Caption: Patient clinical data (deidentified) were provided in the Supplementary Data **1**  Source Data
Genes (10): BLID, EBLN2, FBXO44, LIN52, PCDHGB5, RAB3C, SMO, ST8SIA4, TCTN2, TRAK2

Column: 41467_2019_9762_MOESM15_ESM.xlsx-Fig1d-Unnamed_245
Caption: Patient clinical data (deidentified) were provided in the Supplementary Data **1**  Source Data
Genes (12): ANO10, ATP5IF1, BHLHA9, BOLL, FSCN1, H4C15, LYSMD3, NAA25, NEK9, PCDHGB3, REEP5, SPDYE1

Column: 41467_2019_9762_MOESM15_ESM.xlsx-Fig1d-Unnamed_246
Caption: Patient clinical data (deidentified) were provided in the Supplementary Data **1**  Source Data
Genes (11): DALRD3, EXOC3L4, HEPN1, LEAP2, OR4N4, PCDHGB2, SERF1A, SLC8B1, SP4, TLCD2, TRPM8
